Paper: PMC5110387
Gene lists read by software from the paper's tables and supplementary files (Rummagene). Names were converted to human gene symbols, whatever the organism studied; row order is not kept.

Column: v1.xml-Table_1-Gene
Genes (87): ARHGEF7 BSG MET ARHGAP35 PLS1 HIF1A BTG2 ADRB2 SNAP23 CLIC3 PXN RAB40B NOXA1 INPPL1 CARMIL2 PLEC TOM1L1 SYNJ2 VIM RAB4A SLC9A1 FGD1 PRKD1 PDPN PTPN1 RHOA RHOC EZR YBX1 TLN1 KISS1R PTK2 MMP9 NEDD9 ROS1 WIPF1 RAB8A FNBP1 IQGAP1 TGFB1I1 GDI1 HDAC6 PODXL ADAM12 DPP4 CDCP1 IMP3 PAK1 EXOC7 VAV1 FSCN1 FAP PFN1 SRC TP53 VAMP7 RPS6KA1 EDNRA KIF5A ORAI1 ARF6 EGF RAB5A STIM1 TWIST1 ASAP1 LAMTOR1 FLNA GAB1 CAPN2 STX12 STX4 NTN1 DNM2 CTTN ZFYVE21 NOX1 CALD1 MMP2 ARHGEF28 GRB2 VCL NCK1 CD44 SVIL EXOC4 AFAP1
